Paper: PMC10023659 (part 3 of 8)
Source: Rummagene, which extracts columns of genes from supplementary tables. Genes are given as human symbols even where the study used another organism, and not in the table's order.

Column: 41398_2023_2392_MOESM2_ESM.xlsx-SCZ_Pos_atypical-Unnamed_1
Caption: the SCZ expression signature calculated based on the larger PsychENCODE dataset [2] (Supplementary Fig. **S1**)  Supplementary Table S1
Genes (2236): A2M, A4GALT, AAMDC, AAMP, ABCB1, ABCB9, ABCC12, ABCC9, ABCG2, ABI1, ABLIM2, ACAD11, ACADS, ACAP3, ACKR3, ACOT9, ACP1, ACSL5, ACTA2, ACTB, ACTC1, ACTG1, ACTR10, ACVR1, ACVR2B, ACY3, ACYP1, ADAM19, ADAMTS2, ADAMTS6, ADAMTS8, ADAMTS9, ADAP1, ADAP2, ADCK1, ADCYAP1, ADGRA1, ADGRA2, ADGRB1, ADGRB2, ADGRE2, ADGRG6, ADH5, ADIPOR1, ADIRF, ADM, ADO, ADRA1B, ADRA1D, ADRB1, AFAP1, AFF1, AFF2, AFF4, AGFG2, AGO1, AGO2, AGTRAP, AHCTF1, AHCYL1, AHRR, AIDA, AIG1, AJM1, AK4, AKAP1, AKAP12, AKAP5, ALDH16A1, ALDH18A1, ALDH1L1, ALDH3A2, ALDH6A1, ALKBH2, ALOX12B, ALPL, AMIGO2, AMMECR1L, ANAPC7, ANGEL2, ANGPTL4, ANKMY2, ANKRD10, ANKRD13D, ANKRD2, ANKRD30B, ANKRD31, ANKRD33B, ANKRD35, ANKRD37, ANKRD44, ANKRD52, ANKRD54, ANKRD55, ANKRD9, ANKS1A, ANO10, ANOS1, ANP32A, ANTKMT, ANXA7, AOAH, AP1S3, AP3S2, AP4B1, AP4M1, AP5B1, APBB1IP, APEX1, API5, APLF, APMAP, APOBEC3C, APOL6, AQP1, AQP9, ARB2A, ARC, AREL1, ARFGAP2, ARFGAP3, ARG2, ARHGAP18, ARHGAP20, ARHGAP25, ARHGAP27, ARHGAP28, ARID3B, ARID5A, ARID5B, ARK2C, ARL4A, ARL4D, ARL6IP1, ARRDC3, ASAP1, ASAP2, ASAP3, ASIC1, ASPH, ASPHD2, ASPNAT, ATAD2, ATAD5, ATF5, ATF6, ATF7IP, ATG16L1, ATG16L2, ATG4D, ATOH7, ATOX1, ATP1B2, ATP2B4, ATP5PD, ATP6V1D, ATP6V1E1, ATXN2, ATXN7L2, ATXN7L3, AUH, AVPI1, AZI2, B3GALNT1, B3GALT4, B3GALT6, B3GNT5, B4GALNT1, B4GALT2, B4GAT1, BAAT, BAD, BAG3, BAHD1, BANK1, BARD1, BBC3, BBS2, BCL11A, BCL2L11, BCL2L13, BCL3, BCL6, BCL7B, BCL7C, BCL9L, BDNF, BEAN1, BEGAIN, BEND4, BEX2, BEX3, BFSP1, BICDL1, BICRA, BLNK, BLVRA, BLVRB, BNIP3, BNIP3L, BOC, BOLA1, BRCC3, BRD2, BRD8, BRF1, BRINP1, BRIP1, BRPF3, BRSK2, BSPRY, BST2, BTF3, BTG1, BTN3A3, C10orf105, C11orf96, C15orf40, C15orf61, C17orf58, C1QTNF3, C1R, C1RL, C1S, C1orf53, C2CD2, C2CD3, C4A, C4B, C4orf50, C5orf34, C6orf141, C9orf78, CA13, CA4, CA8, CABCOCO1, CABLES2, CACHD1, CACNA1G, CACNA1H, CACNB1, CACNB3, CACNG4, CALHM2, CAMK2D, CAMLG, CANX, CAPN15, CAPN2, CARD11, CARD9, CARNMT1, CARTPT, CASKIN1, CASP10, CASP7, CASQ1, CASS4, CATSPERE, CBARP, CBFA2T3, CBL, CBLL1, CBX1, CBX6, CCDC127, CCDC148, CCDC160, CCDC171, CCDC175, CCDC184, CCDC28A, CCDC3, CCDC59, CCDC69, CCDC82, CCKBR, CCL2, CCL28, CCM2L, CCN2, CCND1, CCNQ, CCNY, CCNYL1, CD44, CD59, CD81, CD84, CDC50A, CDC6, CDCA4, CDH18, CDH22, CDK2, CDK5R2, CDKL1, CDKN1A, CDON, CEBPA, CEBPB, CEBPD, CEBPZOS, CELF5, CENPC, CENPN, CENPO, CEP57, CEP57L1, CFAP43, CFAP46, CFAP54, CFAP57, CFAP90, CHAC2, CHAF1B, CHCHD4, CHCHD7, CHD2, CHD4, CHEK1, CHI3L1, CHI3L2, CHMP5, CHP1, CHPF2, CHRM5, CHRNA2, CHRNA6, CHSY1, CIART, CIMAP3, CIRSR, CLDN1, CLEC14A, CLPTM1L, CLSPN, CLTCL1, CLU, CLVS2, CMPK2, CNBP, CNN3, CNOT9, CNST, CNTLN, CNTN1, CNTNAP3, COBLL1, COCH, COL12A1, COL15A1, COL21A1, COL24A1, COL3A1, COL4A1, COL5A3, COL9A1, COLEC12, COPG2, COPRS, COQ3, COQ8B, CORO1A, CORO1B, CORO2B, COX14, COX15, COX7A2L, CP, CPD, CPE, CPED1, CRABP1, CRABP2, CREBRF, CRH, CRHBP, CRIM1, CRISPLD1, CROCC, CRYL1, CSDC2, CSK, CSKMT, CSNK1A1, CSNK1G2, CSPG4, CSRP2, CSTF1, CSTF3, CTCF, CTDSPL2, CTNNB1, CTNND1, CTPS2, CTTNBP2, CTXND1, CUTC, CWC15, CX3CL1, CX3CR1, CXCL12, CXCL5, CXCR4, CXXC4, CYB561A3, CYB561D1, CYB5R4, CYFIP1, CYGB, CYP11A1, CYP2R1, CYP4F11, CYYR1, DAAM1, DACH1, DAGLA, DARS1, DAW1, DCAF7, DCAKD, DCBLD2, DCP2, DCT, DDIT4, DDX18, DDX24, DDX39B, DDX55, DDX6, DENND2D, DENND4A, DEPP1, DERL1, DESI1, DGAT1, DGAT2, DGCR8, DGKG, DGKZ, DHCR24, DHDDS, DHRS13, DHRS7, DHX40, DHX58, DIPK1A, DIRAS3, DIS3, DKK3, DLGAP3, DLK2, DLX1, DLX2, DNAH6, DNAI7, DNAJB5, DNAJC12, DNAJC21, DNAJC28, DNAJC9, DNASE2, DNMT1, DNMT3A, DNMT3B, DOK4, DOT1L, DPF1, DPH3, DPP3, DPYSL2, DPYSL3, DRAM1, DRC8, DRG1, DROSHA, DSC2, DSG3, DSN1, DSTN, DSTYK, DTNA, DTX2, DTX3L, DTX4, DUS1L, DUSP1, DUSP11, DUSP14, DUSP26, DUSP4, DUSP5, DUSP6, DUSP8, DUSP9, DUT, DYDC2, DYM, DYNLL1, DYNLRB1, DYNLT1, DYRK4, DZIP1, E2F3, E2F4, E4F1, EAPP, EBF1, ECE1, ECH1, ECI2, EDC3, EDF1, EDN1, EDN3, EEF2K, EFEMP1, EFNA1, EFNB2, EFR3B, EGR1, EGR2, EGR3, EGR4, EHMT2, EID2B, EIF2AK2, EIF2S3, EIF3D, EIF3E, EIF3I, EIF3L, EIF4A1, EIF4B, EIF4H, ELAVL3, ELFN1, ELL2, ELOVL6, EMCN, EME2, EML3, EMP1, EMP2, EMP3, EMX2, ENDOG, ENO1, ENOX2, ENTPD1, ENTPD2, ENTR1, ENTREP1, EPB41, EPHA2, EPHA8, EPHB2, EPHB3, EPHX1, EPM2A, EPM2AIP1, EPN2, EPOP, EPS8L2, ERBB2, ERGIC1, ERICH3, ERMAP, ERVMER34-1, ESAM, ESRRA, ETFDH, ETNK1, ETS1, ETS2, ETV1, ETV4, ETV5, ETV6, EVI2B, EVI5L, EXOSC2, EXOSC5, EXOSC7, EXOSC8, EXPH5, EXTL1, EYA4, F3, FAAP100, FABP5, FABP6, FAHD1, FAHD2A, FAHD2B, FAM117B, FAM131A, FAM161A, FAM161B, FAM162A, FAM174B, FAM181A, FAM20C, FAM219B, FAM222B, FAM3C, FAM43A, FAM78A, FANCF, FANCI, FARP1, FASTK, FASTKD5, FBLN7, FBRSL1, FBXL13, FBXL18, FBXL19, FBXL6, FBXO10, FBXO17, FBXO21, FBXO4, FBXO40, FBXO9, FCHO2, FCRLB, FDXACB1, FEM1C, FERMT1, FERMT2, FGD5, FGF2, FGFRL1, FGGY, FGL2, FHIP1A, FHL1, FHL2, FIGN, FILIP1L, FKBP5, FLI1, FLII, FLRT1, FMNL1, FN3KRP, FNDC4, FNIP2, FOXF2, FOXG1, FOXK2, FOXO3, FOXQ1, FREM3, FRMD6, FRMPD1, FRMPD3, FSCN1, FSTL1, FUBP1, FUNDC1, FURIN, FYRD1, FZD4, FZD5, FZD7, G2E3, GABARAP, GABARAPL2, GABRE, GADD45A, GADD45B, GADD45G, GAL3ST4, GALK1, GALM, GALNT16, GALNT2, GALNT9, GAN, GAPDH, GAS2L1, GASK1A, GASK1B, GBA2, GBE1, GBP4, GCHFR, GDF10, GDF11, GDI2, GDPD2, GDPGP1, GEMIN2, GFAP, GFER, GGACT, GGH, GGN, GGNBP2, GIMAP1, GIMAP7, GIMAP8, GK, GLCCI1, GLI2, GLIPR1L2, GLIS3, GLRX, GLYCTK, GMEB2, GMNN, GMPR, GNA12, GNA14, GNAI3, GNB2, GNG7, GNPDA1, GOLPH3, GPANK1, GPAT3, GPD1L, GPKOW, GPR12, GPR137, GPR137C, GPR146, GPR149, GPR150, GPR155, GPR17, GPR183, GPR26, GPR27, GPR3, GPR34, GPR52, GPR6, GPR68, GPR85, GPS2, GRAMD2A, GRAMD4, GRB2, GRIP2, GRK2, GRK5, GRM2, GRM5, GRPEL1, GSAP, GSE1, GSK3A, GSTM3, GTF2A1, GTF2B, GTF2E2, GXYLT2, GYS1, H1-10, H1-2, H1-3, H2AC8, H2AJ, H2AZ1, H2BC13, H2BC15, H2BC26, H2BC5, H3C10, H4C1, H4C16, H4C5, HAP1, HCFC2, HDAC9, HDHD3, HEATR1, HEATR3, HEBP1, HEBP2, HECA, HECTD3, HEG1, HELLS, HELZ2, HERC5, HERC6, HES4, HES5, HES6, HEXIM1, HGH1, HHEX, HIF1A, HIF3A, HIGD1A, HIGD1B, HILPDA, HIPK3, HIRA, HIVEP1, HIVEP2, HIVEP3, HLA-DPA1, HLA-DQB1, HLF, HMGB2, HMGCLL1, HMGN2, HMGN3, HMGN4, HNRNPA1, HNRNPC, HNRNPD, HNRNPH2, HNRNPK, HNRNPR, HOMER1, HOOK2, HPGDS, HPSE2, HR, HRH1, HRH2, HS3ST1, HS3ST3B1, HSD11B1, HSD3B7, HSF2, HSPB8, HSPBAP1, HTATSF1, HTR1D, HTR5A, IAH1, IBA57, ICAM1, ICMT, IDNK, IDUA, IER2, IER5, IFI35, IFIT1, IFITM1, IFITM2, IFITM3, IFNAR1, IFNGR2, IFNLR1, IFT25, IFT54, IFT56, IFT74, IGBP1, IGDCC4, IGF1, IGFBP5, IGSF21, IGSF6, IGSF9B, IKZF2, IL16, IL18, IL18BP, IL1R1, IL36R, IL4R, ILDR2, IMMP1L, IMMP2L, IMPA1, IMPDH2, INF2, ING2, ING3, INHBA, INKA2, INPP5D, INPP5E, INSYN1, INSYN2A, INTS12, INTS15, INTS2, INTU, IQGAP3, IQSEC3, IQUB, IRAG1, IRAK1, IRAK2, IRF7, IRGQ, IRS4, ISM1, ITGA8, ITGAX, ITGB4, ITIH5, ITM2A, ITM2C, ITPKA, ITPKB, ITPKC, ITPRIPL1, JADE1, JADE2, JAG2, JAK3, JCAD, JMJD7-PLA2G4B, JMY, JOSD1, KANTR, KAZALD1, KBTBD6, KCNA1, KCNA5, KCNB1, KCNC3, KCNE4, KCNF1, KCNG1, KCNH2, KCNIP3, KCNJ14, KCNJ16, KCNK1, KCNK10, KCNK12, KCNK3, KCNK6, KCNN1, KCNN2, KCNS3, KCNV1, KCTD1, KCTD17, KCTD3, KDM1A, KDM3A, KIAA0040, KIAA0586, KIAA1191, KIAA1549, KIF21B, KIF26A, KIF26B, KIF5C, KIFBP, KIFC3, KLF10, KLF15, KLHDC9, KLHL12, KLHL15, KLHL17, KLHL25, KLHL27, KLHL7, KMO, KMT2D, KMT5A, KPNB1, KRABD4, KRT5, L2HGDH, LANCL3, LAP3, LAPTM4A, LASP1, LBH, LCAT, LDB2, LDHA, LDOC1, LEF1, LETMD1, LGALS3, LGALS8, LGI2, LGI4, LGMN, LHFPL6, LIMK2, LIN7C, LINGO1, LINGO3, LINS1, LIPH, LMNB1, LMNB2, LMO1, LMOD1, LOX, LOXHD1, LPAR5, LPAR6, LPIN1, LRCH4, LRFN3, LRFN4, LRP2BP, LRP3, LRP8, LRRC23, LRRC24, LRRC27, LRRC34, LRRC3B, LRRC4, LRRC75A, LRRC8C, LRRN1, LRRTM1, LRTM2, LSM6, LSP1, LSR, LTA4H, LTBP1, LTC4S, LTV1, LUM, LURAP1L, LXN, LY6H, LYL1, LYPD1, LYPLA1, LZTS1, MACROD1, MACROH2A1, MAF, MAFG, MAFK, MAGEE2, MAGOHB, MAML3, MAN1A1, MANBA, MAOB, MAP2K6, MAP3K1, MAP3K14, MAP3K6, MAP3K9, MAP4K3, MAP6, MAPK3, MAPKAP1, MAPKAPK5, MARCHF3, MARCHF4, MARCHF5, MARCKS, MARK2, MARVELD1, MAS1, MASP1, MAST2, MATN2, MBD3, MBD4, MBD6, MC4R, MCCC2, MCEE, MCF2L, MCM2, MCM4, MCM6, MCOLN1, MCRIP1, MDGA1, MECOM, MECP2, MED10, MED9, MEIS3, MEPE, METTL14, METTL18, METTL21A, METTL8, MFAP1, MFGE8, MFHAS1, MFSD12, MFSD2A, MGAT4B, MGST1, MICAL1, MICOS10, MID2, MIDEAS, MIF, MIGA2, MLST8, MMACHC, MMD2, MMP17, MMP2, MMUT, MN1, MNDA, MNS1, MOB3C, MOK, MPEG1, MPI, MPPED2, MR1, MRFAP1, MRPL10, MRPL17, MRPL20, MRPL44, MRPL46, MRPL48, MRPS21, MSANTD1, MSANTD2, MSANTD3, MSI1, MSRB2, MT-CO1, MT-CO2, MT-CYB, MT-ND6, MT1E, MT1G, MT1M, MT1X, MT2A, MTARC2, MTM1, MTMR11, MTSS2, MTUS2, MVP, MX1, MX2, MYCT1, MYD88, MYH7, MYL12B, MYL3, MYO1B, MYO9A, MZF1, N4BP2, N4BP2L1, N4BP3, NAA35, NAA40, NAAA, NAALAD2, NAB2, NABP1, NACA, NACC1, NADK, NALCN, NALF2, NAMPT, NANOS1, NANS, NBL1, NBPF1, NCAPD3, NCKAP5L, NCOA3, NCOA5, NCOR2, NDC1, NDP, NDST3, NDUFA2, NDUFS5, NECTIN1, NECTIN3, NEIL2, NEK11, NELL2, NEMP1, NETO2, NEURL1, NEUROD6, NEXN, NFIC, NFIL3, NFKBIA, NFKBIE, NFRKB, NGB, NGDN, NGLY1, NHLRC1, NID1, NIM1K, NIPSNAP3B, NKX1-2, NLE1, NLRP1, NMI, NOAZFP, NOC4L, NOL4L, NOL6, NOL9, NONO, NOTCH3, NPAS4, NPIPA1, NPIPB3, NPM1, NPTX2, NPY1R, NR1D1, NR2F2, NR3C1, NR4A1, NR4A3, NRROS, NSMCE1, NSMCE2, NSUN2, NT5DC3, NTAQ1, NTHL1, NTSR1, NUAK1, NUBP2, NUBPL, NUCB1, NUDT10, NUDT11, NUDT7, NXPH3, OBI1, OCIAD1, OCRL, ODAD2, OGA, OLFM1, OLFML3, OLR1, ONECUT2, OPA3, OPHN1, OPRD1, OPRK1, OPRM1, OR2AG2, OR3A2, ORAI2, ORC3, OS9, OSBP2, OSBPL11, OSBPL3, OSMR, OSTN, OVOL2, OXCT1, OXTR, P2RX5, P2RY12, P2RY13, P3H4, P4HA1, P4HB, PABIR1, PABIR2, PABIR3, PABPC1L2A, PABPC5, PACRGL, PAICS, PALLD, PALM2AKAP2, PALM3, PANX2, PARD3, PARD6A, PARK7, PARM1, PARP9, PASK, PBDC1, PBX2, PBXIP1, PCBP3, PCDH12, PCDH8, PCDHA8, PCDHAC1, PCDHB16, PCDHB2, PCDHB4, PCDHB5, PCDHB7, PCDHB9, PCDHGA2, PCDHGA3, PCDHGA8, PCDHGA9, PCDHGB1, PCNX3, PCSK1, PCYOX1, PDCD2, PDCD4, PDE10A, PDE5A, PDE7B, PDE9A, PDGFB, PDK1, PDLIM1, PDLIM2, PDLIM4, PDP2, PDPN, PDSS1, PDXP, PDYN, PDZRN3, PEAK1, PEBP1, PEG10, PER2, PEX1, PEX5, PEX7, PGAM5, PGAP6, PGBD2, PGGHG, PGK1, PGM2L1, PGM5, PGP, PGR, PGRMC2, PHACTR3, PHAF1, PHC1, PHC3, PHF11, PHF20, PHF24, PHF3, PHKG1, PHLDA3, PHLDB2, PHOSPHO1, PHPT1, PHTF2, PI15, PIAS1, PIGA, PIK3IP1, PIK3R5, PILRA, PIM1, PINX1, PIP5K1C, PIR, PISD, PITHD1, PKIA, PKNOX2, PLAAT4, PLAAT5, PLCD1, PLCE1, PLCG2, PLCH2, PLCL2, PLCXD3, PLD4, PLD5, PLEKHA1, PLEKHA4, PLEKHF1, PLEKHO1, PLGLB1, PLIN1, PLIN2, PLIN5, PLK4, PLN, PLOD2, PLP2, PLPP7, PLS1, PLSCR1, PLSCR4, PLXDC1, PLXNA1, PLXNA2, PLXNA4, PM20D2, PML, PMPCB, PNMA6F, PNOC, PNPLA8, PNRC1, POGLUT1, POLD2, POLI, POLK, POLR1D, POLR1E, POLR1G, POLR2I, POLR3H, POM121, POM121C, POMGNT1, POT1, POU2AF3, POU3F1, POU3F2, POU3F3, POU3F4, POU6F2, PPAT, PPEF1, PPIA, PPIH, PPIL2, PPIL4, PPM1F, PPM1G, PPM1K, PPP1CA, PPP1R12C, PPP1R1B, PPP1R3B, PPP6R1, PRAG1, PRDM10, PRDM11, PRDM4, PRDX4, PRELID2, PRICKLE1, PRKAB2, PRKD1, PRKX, PRMT6, PROB1, PROS1, PRPF40B, PRR13, PRR7, PRSS3, PSAP, PSIP1, PSMB4, PSMC3IP, PSMD10, PSMD4, PSME3, PSME4, PSMG3, PSRC1, PTAFR, PTCHD1, PTGES2, PTGR1, PTGS1, PTPN14, PTPN2, PTPRB, PTPRE, PUM1, PUSL1, PWWP2B, PWWP3A, PXDC1, PXN, PYGB, PYGL, QPRT, R3HDM2, RAB11FIP3, RAB15, RAB24, RAB34, RAB35, RAB3D, RAB40C, RAB9B, RAD9A, RADIL, RAE1, RAI1, RAI14, RALA, RALGDS, RAMP2, RAN, RANBP17, RAPGEF1, RAPH1, RARA, RARB, RASAL3, RASD1, RASGRF1, RASL10A, RASL11A, RASL11B, RASL12, RASSF3, RASSF4, RASSF5, RBBP7, RBFOX3, RBIS, RBM11, RBM12, RBM43, RBMX2, RBPMS, RC3H1, RC3H2, RCC2, RCL1, RCSD1, RELB, RELL1, REPS1, RER1, RERGL, REV3L, REXO1, REXO5, RFC2, RFESD, RFTN1, RFX4, RGL1, RGPD3, RGS10, RGS12, RGS18, RGS5, RGS8, RHBDL3, RHOB, RHOBTB1, RHOBTB2, RHOBTB3, RHOC, RHOT2, RIGI, RIMOC1, RIMS1, RIOK1, RIOK3, RIPOR1, RIPOR2, RLF, RLIM, RMI1, RMND5B, RNF112, RNF113A, RNF121, RNF144A, RNF157, RNF166, RNF181, RNF19A, RNF227, RNF24, RNF40, ROBO3, ROM1, ROR2, RPA1, RPE, RPH3A, RPL12, RPL15, RPL23, RPL24, RPL26L1, RPL27A, RPL3, RPL36, RPL39L, RPL4, RPL5, RPL6, RPL7, RPL7A, RPRM, RPS14, RPS15, RPS25, RPS4X, RPS6KA2, RPS6KA3, RPS6KA5, RPS6KC1, RPS6KL1, RPS7, RPS8, RPSA, RPSA2, RPUSD1, RRAGB, RRAGC, RRM1, RRN3, RRP7A, RSAD2, RSBN1, RSPO2, RSPO3, RTCB, RTKN2, RTL6, RTL8C, RTN2, RTN4R, RTN4RL1, RTN4RL2, RTP1, RUBCNL, RWDD2A, S100A1, S100A6, S100A8, S100A9, S1PR3, SALL3, SAMD8, SAP18, SAP30BP, SARDH, SARM1, SART3, SBDS, SBK1, SBNO2, SCAP, SCAPER, SCARA3, SCD, SCN9A, SCNM1, SCNN1D, SCRT1, SCRT2, SCUBE1, SDHAF1, SDK1, SDS, SEC22B, SEC24A, SEC31A, SEC61G, SELENOM, SELPLG, SEM1, SEMA3A, SEMA3F, SEMA3G, SEMA4B, SEMA5A, SEPHS2, SERHL2, SERINC1, SERPINB1, SERPING1, SERTAD4, SESN1, SETBP1, SETD1A, SETD1B, SETDB2, SEZ6, SF1, SF3B2, SF3B3, SFMBT1, SFPQ, SFTPC, SFTPD, SFXN1, SFXN5, SH2B3, SH3BP1, SH3BP5, SH3GL1, SH3GL2, SH3RF1, SHANK3, SHC1, SHISA5, SHKBP1, SHMT1, SHOC2, SHROOM3, SIK2, SIN3A, SIRAL1, SIRT6, SKI, SLC10A4, SLC11A1, SLC11A2, SLC14A1, SLC16A3, SLC19A1, SLC20A1, SLC25A33, SLC25A38, SLC25A43, SLC25A44, SLC26A11, SLC26A4, SLC26A8, SLC27A3, SLC2A1, SLC2A4, SLC2A6, SLC30A5, SLC30A7, SLC35A4, SLC35C1, SLC35G1, SLC36A1, SLC38A12, SLC38A5, SLC38A7, SLC39A14, SLC39A4, SLC40A1, SLC44A3, SLC46A3, SLC49A4, SLC5A8, SLC68A1, SLC6A15, SLC7A1, SLC7A2, SLC8A3, SLC8B1, SLC9C2, SLC9D1, SLCO2A1, SLITRK4, SLU7, SLX4, SMAD1, SMARCA1, SMCHD1, SMG1, SMIM18, SMIM19, SMIM20, SMIM43, SMN1, SMNDC1, SMPD3, SMURF1, SMURF2, SNCG, SND1, SNRNP27, SNRPA, SNRPD2, SNRPN, SNX25, SNX27, SNX31, SOBP, SOCS3, SOCS6, SOCS7, SOD1, SOD2, SOD3, SOHLH1, SORBS3, SORD, SOSTDC1, SOX1, SOX12, SOX18, SOX4, SOX9, SP110, SPARCL1, SPATA17, SPATA2L, SPC24, SPECC1, SPECC1L, SPEF1, SPEG, SPMIP1, SPOCK1, SPON2, SPRED1, SPRED2, SPRED3, SPRN, SPRY2, SPRY4, SPRYD4, SPTSSA, SQLE, SRF, SRGAP2, SRGAP2B, SRP14, SRP54, SRPK2, SRRT, SSBP4, SSR3, SST, ST3GAL2, ST6GAL1, ST8SIA2, ST8SIA5, STAP2, STAR, STAT1, STAT3, STAT4, STEAP3, STIM2, STIMATE, STK10, STK17A, STK3, STK36, STK4, STK40, STOM, STON2, STRN4, STX10, STX4, SUCLG1, SUCNR1, SUGP2, SUPT6H, SYCP2L, SYNDIG1, SYNGR1, SYNJ2, SYNPO, SYNPR, SYT12, SYT5, SYTL4, TAB2, TACC2, TAF10, TAF1C, TAF4, TAF9, TAF9B, TAFA5, TAGAP, TAGLN2, TAL1, TAMALIN, TANGO2, TAOK3, TAP1, TATDN2, TBC1D13, TBC1D15, TBC1D20, TBC1D22B, TBC1D30, TBCA, TBCB, TBL1X, TCAF2, TCEA3, TCEAL2, TCEAL3, TCEAL6, TCERG1L, TCOF1, TDO2, TDRD9, TEAD3, TEC, TECTA, TENM3, TERF2IP, TESK1, TET3, TEX29, TEX9, TFDP1, TGFB2, TGFBR3, TGIF1, TGM2, THAP10, THRA, THUMPD3, TICAM1, TIE1, TIFA, TIGAR, TIMM10, TIMM17B, TIMM44, TIMM50, TIMM9, TIMP1, TIPARP, TIPE1, TIPE3, TIPIN, TLCD2, TLCD3B, TLCD4, TLL2, TM7SF3, TMBIM1, TMED10, TMEM107, TMEM119, TMEM121B, TMEM151B, TMEM158, TMEM161B, TMEM167B, TMEM169, TMEM176A, TMEM176B, TMEM178B, TMEM184B, TMEM192, TMEM198, TMEM201, TMEM205, TMEM215, TMEM223, TMEM229B, TMEM242, TMEM250, TMEM255A, TMEM259, TMEM38A, TMEM39B, TMEM42, TMEM52B, TMEM53, TMEM54, TMEM74, TMEM86A, TMEM87B, TMEM97, TMOD1, TMPRSS3, TMPRSS5, TMSB10, TMUB1, TNFAIP1, TNFRSF10B, TNFRSF11B, TNFRSF13C, TNFRSF1A, TNFSF10, TNFSF4, TNIP1, TNIP2, TNNT2, TNRC18, TNS3, TOMM20, TOR2A, TOX, TP53, TP53RK, TPBG, TPBGL, TPD52L1, TPI1, TPST1, TPX2, TRAF3, TRAF3IP2, TRAF6, TRAF7, TRAK2, TRAM2, TRAPPC1, TRAPPC14, TRIB1, TRIB2, TRIB3, TRIM17, TRIM21, TRIM22, TRIM25, TRIM46, TRIM67, TRIM69, TRIP10, TRIP12, TRIP13, TRIQK, TRMT61A, TRMU, TRPC1, TRPC3, TSC22D1, TSLIG3C, TSPAN17, TSPAN2, TSPAN33, TSPAN7, TSR2, TTBK1, TTC1, TTC33, TTC5, TTF1, TTL, TTPAL, TTYH3, TUBB6, TUBG1, TUFT1, TULP3, TWIST1, TXK, TXNDC16, TYMP, UBA7, UBASH3B, UBE2D4, UBE2E3, UBE2L6, UBL5, UBTF, UCK2, UCKL1, UGT8, UHRF2, ULK3, UNC119B, UNC45A, UNC50, UNC79, UNG, UPF1, UQCC2, UQCC4, USB1, USP13, USP20, USP21, UST, UTRN, UXS1, VAMP5, VANGL1, VAPA, VASH1, VASH2, VASN, VAT1L, VAV3, VEGFA, VGF, VILL, VIPAS39, VIPR1, VIT, VKORC1, VPS13B, VPS33B, VSX1, VWA5A, VWA7, VWC2, WASL, WBP11, WBP2, WDFY4, WDPCP, WDR19, WDR33, WDR54, WDR55, WDR75, WFS1, WHR1, WIPF2, WIPF3, WLS, WNT10A, WNT5B, WNT7A, WSB2, WTAP, WWC1, XK, XKR7, XPNPEP1, XRCC5, XRN1, XYLT1, YAP1, YBX3, YJEFN3, YJU2, YLPM1, YPEL1, YPEL4, YPEL5, YRDC, YTHDF1, YWHAE, ZBTB16, ZBTB18, ZBTB2, ZBTB33, ZBTB46, ZBTB7A, ZC3H6, ZC3H7B, ZC3HAV1, ZCCHC17, ZDBF2, ZDHHC15, ZDHHC22, ZDHHC23, ZDHHC5, ZDHHC6, ZDHHC8, ZFAND1, ZFAT, ZFHX2, ZFP3, ZFYVE19, ZIC1, ZIC4, ZMAT5, ZMYM6, ZNF12, ZNF138, ZNF160, ZNF197, ZNF207, ZNF212, ZNF219, ZNF224, ZNF230, ZNF239, ZNF256, ZNF283, ZNF287, ZNF292, ZNF300, ZNF316, ZNF318, ZNF331, ZNF335, ZNF354A, ZNF385A, ZNF395, ZNF41, ZNF410, ZNF430, ZNF438, ZNF441, ZNF442, ZNF460, ZNF468, ZNF469, ZNF470, ZNF483, ZNF511, ZNF521, ZNF525, ZNF529, ZNF534, ZNF547, ZNF571, ZNF583, ZNF598, ZNF607, ZNF610, ZNF611, ZNF628, ZNF641, ZNF654, ZNF658, ZNF684, ZNF713, ZNF727, ZNF749, ZNF765, ZNF772, ZNF774, ZNF791, ZNF804B, ZNF81, ZNF865, ZNF888, ZNF92, ZNRF1, ZRANB3, ZSCAN2, ZSWIM4, ZSWIM7, ZSWIM8, ZUP1
